Paper: PMC7607175
Gene lists read by software from the paper's tables and supplementary files (Rummagene). Names were converted to human gene symbols, whatever the organism studied; row order is not kept.

Column: MOL2-14-2787-s002.xlsx-Sheet1-Supplementary_Table_S1_Fusion_details_of_rare_ROS1_fusion_events
Caption: Aside from the well‐known RO**S1**  Table S1. Fusion details of rare ROS1 fusion events  Click here for additional data file
Genes (23): MYH9, TMEM139, LRRK2, CCDC6, TPM3, DCC, MYO5C, PHC3, MAST4, EIF1AX, SLC12A2, DCBLD1, CFAP53, SLC2A4RG, EFCAB14, TFG, CEP85L, TPR, CYFIP2, MSN, LRIG3, WNK1, GOPC

Column: MOL2-14-2787-s003.xlsx-Sheet1-Unnamed_4
Caption: information in our database, and their demographic and clinical data are provided in Table **S2**  Table S2. The demographic and clinical data of a subset of the 43 ROS1 + patients who progressed on crizotinib  Click here for additional data file
Genes (6): CCDC6, TPM3, CD74, SDC4, SLC34A2, EZR
